Paper: PMC12217775
Gene lists read by software from the paper's tables and supplementary files (Rummagene). Names were converted to human gene symbols, whatever the organism studied; row order is not kept.

Column: 41598_2025_Article_6657.nxml-Table_2-Abbreviation
Genes (11): RPS5, RPS19, ACTB, RPL4, HMBS, HPRT1, SDHA, RPL8, EEF2, YWHAZ, B2M

Column: 41598_2025_6657_MOESM3_ESM.docx-0-A_GeNorm
Genes (9): EEF2, RPS5, B2M, HMBS, ACTB, RPS19, RPL4, RPL8, SDHA

Column: 41598_2025_6657_MOESM3_ESM.docx-4-Gene
Genes (80): CDKN1A, CNOT3, ITGA5, SPRED1, RBL2, COXFA4, B2M, LAMC1, RMND5A, MOSPD1, MMD, JAK1, PPP1CC, PAK4, HDAC7, PIN1, DAB2, CD44, TET3, PHLPP2, B4GALT5, PDGFRA, NDST1, CCND1, SEPTIN7, LATS2, KLF4, RBL1, CPEB2, CLCN6, CCND2, TFAM, DNMT1, DUSP5, MBNL1, MXD1, PPP2R5C, TGFA, CSF1, TGFB2, PHACTR2, MAPK8, MAP2K4, UCK2, IRF1, HMBS, HOXB5, IGF1R, RPL4, VEGFA, IGFBP5, ZMPSTE24, FBXW7, KIAA0232, ADAM17, ACTB, RUNX3, STAT6, RARB, EEF2, RALA, STAT3, ADAM9, CDK6, HIPK1, SDHA, STK11, SMAD7, RPS5, CD151, BMP2, EVI5, RPL8, PTPRD, APC, ACVR1B, FOXO1, RPS19, RB1, E2F1
